Paper: PMC10653472
Source: Rummagene, which extracts columns of genes from supplementary tables. Genes are given as human symbols even where the study used another organism, and not in the table's order.

Column: pone.0287448.s004.docx-0-SYMBOL
Caption: Gene name annotation and ENTREZ-ID for each feature are listed in S1 Table in **S1 File**  (DOCX)  Click here for additional data file
Genes (17): EEF2K G6PD FKBP6 AGFG2 ARB2A TFRC NCKIPSD BCL2 GAPDH NOL3 DRG2 TNIP1 CRELD1 TRIM62 REST B3GAT3 ZKSCAN3

Column: pone.0287448.s004.docx-1-SYMBOL
Caption: Gene name annotation and ENTREZ-ID for each feature are listed in S1 Table in **S1 File**  (DOCX)  Click here for additional data file
Genes (10): POU2F3 SERPINB10 GALK1 TM4SF20 MLN WRNIP1 LCK RNF6 EIF2B5 RNF121
